Source: Rummagene, which extracts columns of genes from supplementary tables. Genes are given as human symbols even where the study used another organism, and not in the table's order.

Genes (194): COL17A1 PDX1 DPF2 FTCD ZNF688 CYP2D6 NARS2 IL17F TDRD6 SLC14A1 ZNRD2 TRIM24 IL22 HINT2 UGT1A6 PPY RHD INS SOX13 MBP SNRPG FARS2 RPLP2 TOP1 FHL1 FLNA RO60 SRP68 APOH LRP4 PROC VIM DSC1 G6PC2 ICA1 SLC30A8 GOLGB1 AARS1 PDHX SRP19 SRP14 GAD1 MYH13 SSB RPL6 SNRPD2 PRPH ALOX12 HARS1 CENPE DST KCNJ10 PTGER3 MORC3 INSM2 F8 F2 ANXA5 DSG1 TNNT2 CNP HDC SNRPF TSHR TALDO1 TNNC1 EGFR LAD1 DLST CYP17A1 UBA1 SIAH2 IL17A DARS1 MYH10 RPLP1 DSG3 NCOA2 TNNI2 CRYAB AIMP1 MUSK KCNJ11 CENPF CYP11A1 GLRA1 CHRNA1 TMEM59 MYH14 FN1 LBR SRP72 TRIM21 PTPRN2 SAE1 HMGCR CPE TRIM28 NUP62 NUP210 RPLP0 KCND1 FLNC TH TKT LAMP2 OGDH TNNC2 F12 FLG TPO NLRP5 TTN RARS1 UGT1A1 TRPC3 SNRPD1 IFNL1 YARS1 CYP1A2 PLP1 MYH7B SOX9 SP140 TNNT1 TNFRSF13C ACHE XKR9 PSMA3 XKR8 MPO RYR1 PTGS1 ENO3 MYH3 CHD3 CENPA IARS1 TRIM33 WARS1 FLNB IFIH1 ANXA2 NKX6-1 TOP2A IFNW1 SNRPD3 CACNA1S XKR6 AQP4 SUMO1 TSGA10 ABCC8 TARS1 PRTN3 GPR62 TGM2 RAB3D CARS1 VCL ARFGAP1 GAD2 PAGE5 IAPP MYH15 TG MYH9 FARSA GYPA UGT2A1 CYP21A2 DBT CENPB IFNB1 MYH11 RAPSN TPH1 SOX10 TNNT3 SRP54 AIMP2 PTPRN ANO2 NARS1 CHGA KEL SP100 SLC26A4 A2M TNNI3 CAST CASR DLAT CLDN11
Column: elife-99323-fig1-data2.xlsx-C_Autoantigen_array-Gene_symbol

Paper: PMC11687933
